Paper: PMC9389742
Gene lists read by software from the paper's tables and supplementary files (Rummagene). Names were converted to human gene symbols, whatever the organism studied; row order is not kept.

Column: 12866_2022_2614_MOESM2_ESM.xlsx-voom_counts-Normalized_Voom-Transformed_NanoString_Counts_for_Apoptosis_genes; 12866_2022_2614_MOESM2_ESM.xlsx-S2_GM-Statistical_Analysis_on_NanoString_Voom_Counts; 12866_2022_2614_MOESM2_ESM.xlsx-S8_GM-Statistical_Analysis_on_NanoString_Voom_Counts; 12866_2022_2614_MOESM2_ESM.xlsx-S10_GM-Statistical_Analysis_on_NanoString_Voom_Counts; 12866_2022_2614_MOESM2_ESM.xlsx-S12_GM-Statistical_Analysis_on_NanoString_Voom_Counts; and 2 more
Caption: genes were selected for further study by cross-referencing the multi-species KEGG pathway for apoptosis (ko04**2**)  Additional file 2
Genes (29): RIPK1 BAX AIFM1 CASP8 BAG4 SEPTIN4 LITAF BNIP3 BAK1 JUN ATM TRAF6 PPP1R13B CASP3 DIABLO BIRC6 TRAF2 AVEN PIN1 MAPK8 BAG1 CASP2 HSPA8 MCL1 FADD CASP9 APAF1 CASP10 AIFM3

Column: 12866_2022_2614_MOESM2_ESM.xlsx-S6_GM-Statistical_Analysis_on_NanoString_Voom_Counts
Caption: genes were selected for further study by cross-referencing the multi-species KEGG pathway for apoptosis (ko04**2**)  Additional file 2
Genes (28): AVEN FADD PPP1R13B BAG4 AIFM1 DIABLO CASP2 AIFM3 ATM CASP10 CASP3 BNIP3 CASP8 MCL1 TRAF6 RIPK1 BAX LITAF CASP9 BAK1 MAPK8 APAF1 PIN1 TRAF2 HSPA8 BIRC6 JUN BAG1
